Paper: PMC11170630
Source: Rummagene, which extracts columns of genes from supplementary tables. Genes are given as human symbols even where the study used another organism, and not in the table's order.

Column: ao4c01075_si_001.pdf-1-S14
Genes (16): RPS18 HTR1E RPS28 RPS15 RPS21 RPS24 RPS25 RPS29 FAU RPS19 RPS16 RPS20 RPS27 RPS17 RPS23 RPS26

Column: ao4c01075_si_001.pdf-2-HIF_-1α
Genes (5): TCEAL1 TP53 VEGFA BCL2 BAX
